Paper: PMC12780947
Gene lists read by software from the paper's tables and supplementary files (Rummagene). Names were converted to human gene symbols, whatever the organism studied; row order is not kept.

Column: ijbsv22p0582s1.pdf-1-Unnamed_0
Genes (27): BACH2, BCOR, CBX3, CENPA, E2F6, EBF1, ELF1, ESR2, FOSL2, JUND, KLF12, LMNB1, MAFF, MEF2D, MYF5, NR2C2, NR2F2, ONECUT1, PAX5, SNAI1, SOX17, SPIB, STAT1, TCF3, ZNF454, ZNF75D, ZNF93

Column: ijbsv22p0582s1.pdf-1-Unnamed_1
Genes (26): BATF, E2F8, ELF1, EP300, HMGN1, MAFK, MAZ, MEIS1, MTA2, MYB, MYC, NKX2-3, NR1I3, NR5A1, PBX3, PKNOX1, REST, SMAD3, SMC1A, SPIB, STAG1, TCF3, TFAP4, TP53, ZNF184, ZNF449

Column: ijbsv22p0582s1.pdf-1-Unnamed_2
Genes (27): AR, ASCL1, BCL11A, CIITA, ELK1, FLI1, GATA4, KLF17, MAX, MITF, NFYA, NMI, NR2F2, PATZ1, POLR2A, POLR2G, RXRA, SP9, STAT1, TFAP2A, VDR, ZIC2, ZNF667, ZNF677, ZNF75A, ZNF770, ZNF816

Column: ijbsv22p0582s1.pdf-1-Unnamed_3
Genes (26): AGO2, AGTR2, ARID1A, BCL3, DUX4, ETV1, FOS, FOXM1, MAZ, NANOG, NFIB, NFKB2, NR1I2, POLR3A, RAD21, RELB, SMC3, STAT1, STAT3, TBX3, TWIST1, YY1, ZNF148, ZNF257, ZNF574, ZNF784

Column: ijbsv22p0582s1.pdf-1-Unnamed_4
Genes (26): BCL6, FOSL1, FOXP1, HDAC6, MAFF, MED1, MSX1, NDUFA5, NKX2-4, NR2C2, OSR2, OTX2, POLR3A, PTBP1, RELA, SOX2, SP4, STAT2, STAT4, TAF1, TCFL5, ZNF143, ZNF175, ZNF324, ZNF701, ZNF740

Column: ijbsv22p0582s1.pdf-1-Unnamed_5
Genes (28): BRD4, CTCF, ETS1, FLI1, GATA1, GATA2, HSF1, KLF10, KLF4, MEF2A, MSANTD3, MYH11, POU5F1, RUNX1, SAFB2, SIX1, SP8, SPIC, STAT5A, STAT6, TBL1XR1, TBX21, USF1, ZBTB7C, ZIC5, ZKSCAN5, ZNF530, ZNF684

Column: ijbsv22p0582s1.pdf-1-Unnamed_6
Genes (27): CDK9, CYRIB, ELF3, FOXA1, FOXO1, GATA3, GTF3C2, HNRNPU, JUND, MTA3, MYOD1, NFYB, OSR1, PHOX2B, PTEN, RBPJ, RUNX3, SMAD1, SP2, SRF, STAT3, STAT5B, TBP, ZBTB24, ZBTB7B, ZNF281, ZNF746

Column: ijbsv22p0582s1.pdf-1-Unnamed_7
Genes (27): AR, CEBPA, CTCF, EHF, ESR1, ETV5, GATA4, HCFC1, HDAC2, HNRNPL, IRF2, KDM5B, KLF16, KLF4, MAFK, MYB, NKX2-8, PPARG, PRDM1, SIX5, SNAI3, TAL1, TCF4, TEAD4, TFAP2C, ZBTB26, ZNF331

Column: ijbsv22p0582s1.pdf-2-NFYC
Genes (26): AFF1, BATF3, CBX3, CHD8, DUX4, EMSY, FOS, GATA2, HDAC2, IRF2, KLF5, MBD4, MYC, NFRKB, NOTO, PADI2, RBFOX2, RUNX1, SKI, SP1, STAT3, TCF12, TRIM24, ZBTB33, ZNF597, ZNF768

Column: ijbsv22p0582s1.pdf-2-EBF1
Genes (26): AHR, BCL11A, CCAR2, CIITA, E2F1, EP300, ETV2, FOSL1, GATA3, HEY1, IRF4, KMT2A, MCM7, MEOX1, MYCN, NFYA, PARP1, RBM25, RUNX1T1, SMAD1, SPI1, STAT4, TCF3, TRIM28, ZBTB7A, ZNF766

Column: ijbsv22p0582s1.pdf-2-PLAGL2
Genes (26): AR, BCL6, CCNT2, CREB1, E2F6, ERG, FOSL2, GATA4, HIC1, JUN, KMT2B, LHX9, MECP2, NCOA3, NKX2-1, PAX5, PBX1, RBPJ, RUNX2, SMAD3, SPIB, STAT5A, TCF4, TWIST1, ZFP36, ZSCAN5A

Column: ijbsv22p0582s1.pdf-2-EGR4
Genes (25): ARNT, ATOH7, BMI1, CDK8, CREB3L1, E2F8, ESR1, FOXA1, GATAD2B, HIF1A, JUNB, LBX1, LDB1, MED12, NCOR1, NR2F1, PBX3, RCOR1, RUNX3, SMAD5, SREBF2, STAT5B, TEAD4, USF1, ZMYND8

Column: ijbsv22p0582s1.pdf-2-KLF1
Genes (26): ASCL1, BRD2, CDK9, CREBBP, EBF1, EBF3, ESR2, FOXA2, GFI1, HMBOX1, HNF4A, JUND, LMNA, MEF2B, NEUROD1, NR2F2, PGR, REL, RXRA, SMARCA4, SNAI2, SRF, STAT6, TFAP2A, VDR, ZNF143

Column: ijbsv22p0582s1.pdf-2-RARA_RX_RG
Genes (25): ATF2, BRD3, CDKN1B, CREM, EBP, ESX1, ETS1, FOXK2, GFI1B, IKZF1, KDM1A, LMNB1, MEIS1, NFE2, NR2F6, PHF8, RELA, SAP30, SMARCB1, SS18, SUMO2, TFAP2C, VEZF1, VSX2, ZNF148

Column: ijbsv22p0582s1.pdf-2-MSC
Genes (26): ATF3, BRD4, CEBPA, CTCF, EGR1, ETV5, FOXD3, FOXO1, GTF3C2, INO80, KDM5B, LYL1, MEIS2, NFIC, NR3C1, PAX6, POU2F2, RELB, SETDB1, SMARCC2, SSRP1, SUPT5H, TFDP1, VSX1, WT1, ZNF24

Column: ijbsv22p0582s1.pdf-2-PPARA_RX_RA
Genes (25): ATF7, BRD9, CEBPB, DAXX, ELF1, ETV6, ETV7, FOXP1, HBZ, INTS11, KDM6A, MAF, NFKB1, NR4A1, RAD21, REST, SIRT1, SMC1A, STAG1, SUZ12, TLE3, VAX1, XRCC5, ZKSCAN1, ZNF264

Column: ijbsv22p0582s1.pdf-2-KLF2
Genes (26): BACH2, CBFA2T3, CEBPD, DDX20, EGR1, ELK1, EZH2, FOXP2, GABPA, HCFC1, INTS13, KLF1, MAFK, MITF, NFKB2, ORC2, RARA, RING1, SIRT6, SMC3, SRY, STAT1, TBP, TP53, YY1, ZNF366

Column: ijbsv22p0582s1.pdf-2-ZNF417
Genes (26): BATF, CBX2, CHD1, DPF2, ELK4, FLI1, GATA1, HDAC1, IRF1, KLF4, MAX, MYB, MYC, NFKBIA, OTX2, PBX3, PRRX2, RBBP5, RNF2, SIX5, SNAI2, STAT2, TBX21, TP63, ZBED1, ZNF395
